Paper: PMC3163733
Gene lists read by software from the paper's tables and supplementary files (Rummagene). Names were converted to human gene symbols, whatever the organism studied; row order is not kept.

Column: v1.xml-Table_1-Gene
Genes (13): ACAT2 APOA2 APOB APOC2 APOC3 CD36 CYP27A1 CYP7A1 DGAT1 HMGCR MGAT2 SCARB1 SLC27A4

Column: v1.xml-Table_2-Unnamed_0
Genes (9): ACAT2 APOA4 APOB APOC2 APOC3 CD36 DGAT1 MGAT2 SLC27A4
